Source: Rummagene, which extracts columns of genes from supplementary tables. Genes are given as human symbols even where the study used another organism, and not in the table's order.

Genes (8): C12orf57 C2 C3 C4A C5 C6 C7 C9
Column: 978-3-030-44999-5_Chapter_27.nxml--
Caption: to answer the research question, “What are the governance challenges that constrain BPM?” Table **8**  Summarised comparison of BPM governance challenge themes with Data sources (DS) and Text references (TR) to the literatureC1C2C3C4C5C6C7C8C9C10

Paper: PMC7134255
